Source: Rummagene, which extracts columns of genes from supplementary tables. Genes are given as human symbols even where the study used another organism, and not in the table's order.

Genes (9): ACE2, ANXA9, ATF3, ATP6V1C2, GAPDH, HSPA6, JUN, RGS2, TMPRSS2
Column: mmc1.docx-2-Target_gene
Caption: Multimedia component 1

Paper: PMC8901203
